Source: Rummagene, which extracts columns of genes from supplementary tables. Genes are given as human symbols even where the study used another organism, and not in the table's order.

Genes (87): ARID1A, B2M, BCL10, BCL11A, BCL2, BCL2L11, BCL6, BCL7A, BIRC6, CARD11, CCND3, CD58, CD70, CD79B, CDC50A, CDKN2A, CDKN2C, CHD8, CREBBP, DDX3X, EBF1, EHD1, EP300, EZH2, FAS, FBXO11, FIP1L1, FOXO1, GNA13, GNAI2, GRB2, H1-3, H1-5, HLA-A, HLA-B, HLA-DMB, HNRNPU, HVCN1, ID3, IGLL5, IRF8, KLHL6, KMT2D, LCOR, LTB, MEF2B, MYC, MYD88, MYO1E, NFKBIA, NOTCH2, OSBPL10, P2RY8, PCBP1, PHF6, PMAIP1, PRDM1, PRKCD, PTEN, RAC2, RFX7, RHOA, RPL22, S1PR2, SEPTIN10, SGK1, SIN3A, SMARCA4, SOCS1, SP3, STAT3, STAT6, SYNCRIP, TBL1XR1, TCF3, TCL1A, TET2, TFAP4, TMSB4X, TNFAIP3, TNFRSF14, TOX, TP53, UBE2A, USP7, WNK1, ZFP36L1
Column: BLOOD_BLD-2022-016534-mmc1.xlsx-S7_SMGs_and_lymphoma_features-Feature
Caption: Supplemental File 1

Genes (57): ARID1A, B2M, BCL7A, BCR, BIRC6, BRAF, CARD11, CCND3, CDKN2A, CDKN2C, CHD8, CIITA, CREBBP, DDX3X, DTX1, EP300, ETS1, EZH2, FBXO11, FIP1L1, FOXO1, GNA13, GNAI2, H1-2, H1-3, H1-4, H1-5, HLA-B, HLA-C, HNRNPU, ID3, KLHL6, KMT2D, LTB, MYC, OSBPL10, P2RY8, PCBP1, PHF6, PMAIP1, PTEN, RFX7, RHOA, RPL22, SIN3A, SMARCA4, SP3, STAT6, SYNCRIP, TBL1XR1, TCF3, TCL1A, TET2, TFAP4, TP53, USP7, WNK1
Column: BLOOD_BLD-2022-016534-mmc1.xlsx-S9_SSMs_by_EBV_status-gene; BLOOD_BLD-2022-016534-mmc1.xlsx-S10_SSMs_by_age-gene
Caption: Supplemental File 1

Genes (69): ADAMTS6, ALDH3B2, AMN, AQP3, BAIAP3, BEST3, CA1, CABLES1, CCR10, CCR7, CDK20, CFAP20DC, CHIT1, CLDN23, CPEB1, CPNE2, CREB3L2, CSMD1, CSRNP3, DIP2C, DMTN, DRP2, ELOVL2, FAM3B, FCER2, FCRL5, FOS, FOXL1, GTSF1L, H4C15, HBA1, HBB, HBEGF, HEY2, HOXA6, IRF4, KCNH3, KCNH4, KLF2, MAPK10, MTUS2, NCAM1, NOXA1, PDGFD, PDZRN4, PITPNM2, PLCH2, PLIN4, PNMA3, PPP1R9A, PRSS16, RAG1, RELN, RYR2, SALL2, SDC1, SERPINA9, SHISA8, SKAP1, SLC1A1, SNX32, SOX11, THSD7B, TNFRSF13B, TSHR, UMODL1, VAT1L, WNT3, ZNF711
Column: BLOOD_BLD-2022-016534-mmc1.xlsx-S14_DEG_IC-BL_vs_DGG-BL-Hugo_Symbol
Caption: Supplemental File 1

Paper: PMC10023728
